Paper: PMC6516529 (part 3 of 3)
Source: Rummagene, which extracts columns of genes from supplementary tables. Genes are given as human symbols even where the study used another organism, and not in the table's order.

Column: NIHMS1512658-supplement-Supp_Table_5.xls-Tau-Unnamed_2
Caption: general, epigenomic and transcriptomic data showed the same direction of effect (Supplementary Fig. 1g–h) (**Supplementary Table 5**)
Genes (512): ABCA7, ABCB6, ABCB9, ACAD8, ACAD9, ACADSB, ACADVL, ACAP3, ACO2, ACOX1, ACSS2, AGAP3, AGFG2, AGPAT1, AIMP2, AIP, AKR7A2, AKT1, ALDH2, ALDH5A1, ALDH6A1, ALDOC, ALKBH4, AMPD2, AMZ2, ANK2, ANKRD13B, ANKRD13D, AP1M1, APBB3, APEH, ARHGDIA, ARHGEF25, ARMC5, ARRDC2, ARRDC3, ATG13, ATG4B, ATG9A, ATP1A3, ATP6V1G2, ATPAF2, ATXN10, BAALC, BAD, BAK1, BBLN, BCKDK, BCL7B, BRAT1, BRD1, BSDC1, BTBD2, BTRC, C11orf68, C19orf25, C19orf81, C1QTNF5, C9orf78, CACNA2D2, CACNG7, CALM2, CAMK2N2, CAPNS1, CASKIN1, CBX3, CCDC107, CCDC124, CCDC88B, CCNL2, CCS, CCT3, CCT6A, CDK2AP2, CDK5RAP3, CEP20, CHCHD4, CHID1, CHMP5, CHPF2, CIAO1, CIAO2B, CIAO3, CLASRP, CLIP2, CLN6, CNIH2, CNN3, COASY, COLGALT2, COX15, CPSF7, CPT1B, CPTP, CRK, CRNKL1, CS, CSAD, CSNK1D, CSNK2A1, CTNNB1, CTSF, CYB5R1, DCAKD, DCLK2, DCTN2, DCUN1D2, DCXR, DDAH1, DDB1, DDX19A, DDX39A, DDX56, DLG2, DMAC1, DNAJA2, DNAJC6, DNLZ, DPF1, DPH7, DTX3, DVL1, DYRK1B, E2F4, EBF4, EDC3, EDC4, EFEMP1, EIF4A1, EIF4A2, EIF4A3, EIF4G2, EIF5A, ELAC2, ELK1, ELMOD3, ELOF1, ELP1, EMC1, EML2, ENDOD1, ENTREP3, ERP44, EVA1B, EXOC7, EZH1, FAF1, FAM193B, FAM219A, FAM89B, FASTK, FBL, FBRSL1, FBXO2, FBXO7, FCSK, FGFR1, FGFR2, FIZ1, FKBPL, FSTL1, FUZ, GAA, GADD45A, GCDH, GDI2, GGA1, GIT1, GLO1, GLT8D1, GNB2, GOLT1B, GPAA1, GPANK1, GPCPD1, GPN3, GPR107, GPR137, GPR162, GPS2, GPX4, GRHPR, GRK2, GRK4, GRK6, GSTA4, GTF2H3, GUSB, HARS2, HDAC6, HECTD3, HIGD2A, HMGB2, HMGN2, HNRNPH1, HOOK2, HPS4, HSPH1, HYI, ICE1, IDH3G, IFT27, IFT46, ILF3, IMP4, IMPDH2, INTS11, INTS3, IP6K1, IP6K2, ISY1, ISYNA1, ITSN1, KCTD17, KCTD2, KCTD7, KHDRBS1, KIAA0930, KLHL12, KPTN, LONP1, LONRF1, LRFN4, LRIG1, LRP1, LRPPRC, LRRC4B, LRRC56, LTBP3, LUC7L, MACO1, MAF1, MAN1B1, MAN2A2, MAN2B2, MAP2K7, MAP3K10, MAP3K11, MAPK1IP1L, MARCHF2, MARCHF9, MARK2, MAX, MAZ, MBD3, MBOAT7, MCFD2, MCRIP2, MECR, MED29, MEST, METTL26, MFAP3L, MKRN1, MLF2, MOGS, MPDU1, MRI1, MROH6, MRPL27, MRPL4, MTARC2, MTFR1L, MTHFD1, MTOR, MTSS1, MYL6, MYL6B, MZF1, MZT2B, NAA38, NACC1, NADK, NAT10, NDRG2, NDRG4, NDUFA7, NDUFS8, NDUFV1, NELFE, NEURL4, NFIC, NIT1, NLGN2, NLGN3, NME4, NOP56, NOTCH4, NPL, NR2F6, NR3C1, NRBP2, NRCAM, NRIP2, NSMF, NT5E, NUDT22, NUP214, OCIAD1, OLIG1, OPCML, ORAI2, PACS2, PARD6A, PAXX, PC, PCOLCE, PDAP1, PDE4DIP, PGAM1, PHB2, PHF23, PI4KB, PIDD1, PIGX, PIK3R2, PINLYP, PKIA, PKP4, PLCB3, PLD3, PLEC, PLS3, PLXNB2, PMM1, PMS2, POGK, POLR2G, POLR2H, POP4, POR, PPIG, PPIH, PPP1R14B, PPP1R1B, PPP1R9B, PPP2R1A, PPP2R5A, PPP2R5C, PPP2R5D, PRPF3, PRXL2B, PSMA5, PSMD13, PSME2, PTMS, PTP4A1, PTPN23, PYCR2, QDPR, QKI, RAB26, RAB4A, RAB5B, RAB5C, RALY, RANBP10, RANGRF, RBBP4, RBM14, RELL2, RER1, RERG, RETREG2, REXO1, RFX1, RGN, RNASEH1, RND2, RNF208, RNF31, RNH1, RPA1, RPL10, RPL41, RPL8, RPRD1B, RPUSD1, RTN1, S100A6, SAMD1, SCAF8, SCCPDH, SCG3, SCRIB, SDHAF2, SDHD, SEC11A, SEC61A1, SENP3, SEPHS2, SERP2, SETD1A, SGF29, SH2B1, SH3GLB2, SIGMAR1, SIK3, SIPA1, SKIC2, SLBP, SLC11A2, SLC24A2, SLC25A29, SLC27A5, SLC29A2, SLC2A8, SLC35B1, SLC38A10, SLC39A7, SLC39A9, SLC6A9, SMG5, SNRNP200, SNRPD3, SNX17, SNX27, SNX3, SOX12, SPACA6, SPAG5, SPATA20, SPCS1, SPG7, SPHK2, SPSB3, SRRM1, SSPN, SSR4, SSU72, STAG2, STARD10, STK16, SUGP2, SYT11, SYTL2, TACC3, TARBP2, TBC1D24, TEN1, TEPSIN, THOC6, TIMM10B, TINF2, TLCD3B, TLE5, TLK1, TMEFF1, TMEM127, TMEM39B, TMEM59, TMUB1, TMUB2, TMX2, TNIK, TOX4, TP53, TP53BP2, TPRG1L, TRAP1, TRAPPC3, TRIB1, TRIM28, TRIR, TRMU, TSNAXIP1, TSPAN5, TUFM, UBE2G1, UBE2G2, UBE2J2, UBE2V1, UBL4A, UBR7, UBTF, USP19, USP21, UTP18, VCL, VMA21, VPS28, VPS35L, VPS39, VPS52, VPS72, WBP2, WDR37, WDR5, WDR81, WIPI2, WRAP73, XKR8, YDJC, YIPF4, ZBTB22, ZDHHC8, ZER1, ZMYND19, ZNF17, ZNF32, ZNF414, ZNF444, ZNF467, ZNF471, ZNF500, ZNF511, ZNF598, ZNF688, ZNF692, ZNF768, ZNF771, ZPR1

Column: NIHMS1512658-supplement-Supp_Table_5.xls-Amyloid-Unnamed_1
Caption: general, epigenomic and transcriptomic data showed the same direction of effect (Supplementary Fig. 1g–h) (**Supplementary Table 5**)
Genes (36): APOD, ARHGAP1, CELSR2, CHADL, DDR1, DIP2B, ERBB3, KTN1, LAMP2, LRATD1, LRP4, MINDY1, MOG, MSRB3, MYRF, NEBL, PALLD, PDE1C, PLEKHB1, PLEKHH1, PLP1, RFFL, RHOU, SCD5, SGK1, SOX10, SPP1, SUN2, TF, TFEB, TJAP1, TMEM63A, TRIM2, TTYH2, UGT8, ZNF496

Column: NIHMS1512658-supplement-Supp_Table_5.xls-Amyloid-Unnamed_2
Caption: general, epigenomic and transcriptomic data showed the same direction of effect (Supplementary Fig. 1g–h) (**Supplementary Table 5**)
Genes (37): APOD, ARHGAP1, CELSR2, CHADL, DDR1, DIP2B, ERBB3, KTN1, LAMP2, LRATD1, LRP4, MINDY1, MOG, MSRB3, MYRF, NEBL, PALLD, PDE1C, PLA2G2C, PLEKHB1, PLEKHH1, PLP1, RFFL, RHOU, SCD5, SGK1, SOX10, SPP1, SUN2, TF, TFEB, TJAP1, TMEM63A, TRIM2, TTYH2, UGT8, ZNF496

Column: NIHMS1512658-supplement-Supp_Table_5.xls-Amyloid-Unnamed_20; NIHMS1512658-supplement-Supp_Table_5.xls-Amyloid-Unnamed_21
Caption: general, epigenomic and transcriptomic data showed the same direction of effect (Supplementary Fig. 1g–h) (**Supplementary Table 5**)
Genes (25): APOD, CHADL, DIP2B, ERBB3, LAMP2, LRP4, MOG, MSRB3, PDE1C, PLEKHB1, PLP1, RFFL, RHOU, SCD5, SGK1, SPP1, SUN2, TF, TFEB, TJAP1, TMEM63A, TRIM2, TTYH2, UGT8, ZNF496
